Paper: PMC11603941
Source: Rummagene, which extracts columns of genes from supplementary tables. Genes are given as human symbols even where the study used another organism, and not in the table's order.

Column: 13098_2024_1531_MOESM1_ESM.csv--Gene_Symbol
Genes (1693): PSMC2, ATG5, DDX1, PIK3C3, GSTP1, VEGFA, AURKA, PSAP, HMGCLL1, TUBB2A, SMN2, HTR2A, TMPO, GART, NPPB, IFNG, AKR1B10, CLU, PIK3R2, BMP4, CDKN2A, AHR, CD44, EPRS1, MYL2, MYC, CALM1, PKD2, NUP93, ACAA2, HLA-A, SCN1A, HMGB1, LRPAP1, RIGI, DBI, OAT, CUL4A, COMT, PFKFB3, DNM1L, TET1, EWSR1, AKT2, MTHFR, GCLC, CYP7B1, LPCAT1, PDCD1, CREB1, SFPQ, CA2, RANBP2, CDK6, KDM6B, HMOX2, CTSB, PRKAA1, PFAS, TNFAIP3, NDUFA6, SLC25A4, NNT, MLH1, IGF1, STUB1, RUNX2, KHSRP, PRKAR2B, TSC2, ITLN1, ANXA2, SLC5A6, CSF3, C9orf72, PMPCA, SGCE, NDUFS2, RPL13, TUBA1C, SETDB1, PPAT, RPL11, TREM2, SLC9A1, FOXM1, UBE3A, PTBP1, TNFRSF11A, TPM1, KISS1, FLNA, BCS1L, JAK2, ARNT, ATP5F1A, IGFBP4, PROX1, LMNA, AKT1, PGK1, CYP51A1, PSMD2, PCNA, GMPS, ACSF2, CBX2, MGP, PRRX1, NUP107, ETFA, TFAP2A, COX6A1, IL4R, MTHFD1L, FOXA2, PNN, RHEB, SHC1, WFS1, CDKN3, UCHL1, ATIC, SKP2, MCCC2, MPC1, BRCA1, CEACAM5, CS, HBB, SLIRP, ATP5F1D, NUDT5, ACAA1, SEC24C, PDK4, SGK1, LRP1, ATP5PD, SEMA4D, GNPAT, KMT2D, IL1RN, CYP21A2, CLPB, EP300, LRRK2, TUBB6, TYMP, PABPN1, ALDH2, ENO3, CXCR4, SLC20A2, HNRNPK, PRDM14, LRP5, FARSA, COQ9, ABCD1, CYBRD1, FGF2, CSNK1A1, IL12B, CDA, PPP2CA, CPS1, CALU, ITGAM, YWHAB, NR2F2, RB1, GPC4, COX11, ARAF, SDHA, IL10, DRD2, EIF4A1, KCNJ5, ERCC2, DNM2, HNRNPA1, BRAF, MPO, PIK3CA, STAT3, CPT1C, KCNA3, PFKL, MAPT, GTPBP3, SLC1A5, ERCC6, MTREX, RICTOR, ALKBH5, ADORA2A, DLST, APP, TARS1, DMD, LAMTOR5, MBOAT7, TCF3, EGR1, ESRRA, AGO1, CPSF7, UQCRC1, KRT19, TTR, XRCC5, NOX4, SOD1, SDC1, NDRG1, FZR1, DDAH2, COX5A, TSC1, FAF2, ALDH3A2, TNFSF11, PTGIS, ACADVL, LARS2, SEC61A1, MRPS34, AKR1C1, UQCRQ, UGP2, RPE, CHRM3, NEUROG3, E2F1, LOX, SARS2, VWF, DDX20, VDAC2, KDM4A, IAPP, RHO, BRCA2, CPT1A, PNPLA8, TFAM, S100A8, SLC4A4, SSR4, GLA, HTRA2, DGUOK, ACVR1, THBS1, PRKAA2, EIF4B, BMAL1, HHEX, PPARGC1A, NR5A2, RRM2, CTNNB1, ILF3, ACSL3, CFTR, OLR1, ST3GAL3, ATF3, TUBB, CRH, NDUFA8, PGRMC1, JUP, UQCRH, AKR1B1, SLC25A6, BIRC3, ALK, CCT3, SREBF2, SLC4A1, NDUFC2, GSN, ATP7B, PLA2G7, HSD17B12, SYNCRIP, STEAP3, FLT3, PON2, POMGNT2, NDUFB11, AKT3, NUP98, HNRNPU, PGD, CEL, DHCR24, TOMM20, PTK2, CLN3, CXCL12, DOLK, HNRNPC, NR1H4, ACTA1, TP53, ABL1, GBA1, JMJD8, NEUROD1, SETD2, TAFAZZIN, FLT1, TIMM50, ITGB1, TKTL1, NPC1, ZFP42, GSTO1, RPS11, DNMT3A, RPL10A, PDHA1, RPS19, ANGPTL4, SP1, GNAI2, MRPL12, GAA, HSD17B4, MAP1LC3A, C1QBP, CARS2, SRR, YWHAE, NKX2-1, DCXR, LMNB1, RARS1, CD34, CTSD, CCND1, COX15, QKI, NDUFB3, ANPEP, RECQL4, HAVCR2, GFM1, ACTB, TRIM32, MYT1L, STT3B, NMNAT1, FTH1, HCN2, NEDD4L, MFN1, ID2, FOXK1, ACTN4, SHMT1, CALM2, CD28, MFN2, UGDH, GSK3B, PTGES3, ETS1, HCFC1, YME1L1, MT-ND1, PTPN22, FOSL1, GUK1, EHHADH, COL4A5, KLF4, PRKDC, NCOR2, MRPL39, ERN1, PLA2G6, IGF2BP3, PSPH, PRPF19, ERBB4, SHPK, RPIA, MMP1, STOML2, SECISBP2, TET2, NUCB2, NR1H3, P4HB, CDK9, LTA4H, CBX3, RPS6KB1, USP13, SOX2, PTGES, PLIN4, SREBF1, MT-ATP6, GJA1, IL4I1, NR3C1, FH, IRS1, FDX1, PFKP, ADAM17, WDR37, SCARB1, MGST3, SLC6A14, MGST1, DICER1, SLC23A2, IKBKG, GSR, PARP1, MCOLN1, PIP5K1A, ELN, TET3, TP63, DYRK1B, PDK1, EIF4G1, PEX1, DPM1, NR1D2, ATP5MK, ASPNAT, YWHAG, H4C1, CEMIP, COX4I1, SLC2A1, ACAT1, PTPN1, SERPING1, UBC, SQLE, TRPM7, DLD, CLOCK, MATR3, PSMC5, RHOA, TRIM28, DDX6, GNA11, POR, SLC9A3, OGDHL, SHMT2, GPT2, PTK2B, KRT18, KMT2A, SPP1, MYCN, DUSP11, NRF1, RFX6, HDAC9, SOCS3, PCSK1, NCOA2, IDH2, PNPLA3, OXCT1, SOX10, CYCS, STAT5B, ASPH, SLC25A13, PPARD, MAPK3, TBX1, ERCC3, MORC2, DIO3, FOXK2, MIPEP, PRDM16, ICAM1, GATA4, SLC22A1, SLC27A1, RBBP7, MAPK8, CAV2, DLAT, SURF4, PC, NANOG, ATP1A3, GDF15, RPSA, HSPD1, NDUFA13, KCNJ8, BMPR2, ACOT1, APOB, DDX5, SOD2, MCM6, ADHFE1, CSNK2A2, ALOX5, FBXW7, NQO1, TIGAR, DDIT3, ENO2, OGA, ACAT2, IL2, CCN2, PAX5, GPI, MECP2, ANXA5, ALOX12, NR2E3, UGT2B28, HAS2, IGFBP1, KCNJ11, DHCR7, BABAM1, MT-ND2, MSH2, TCF7L2, MTHFD2, KDM1A, MAP3K7, ARHGAP1, PDK2, P2RX7, SNRNP70, USP5, RPL35, ACE2, QPRT, SESN2, GALNT2, WWOX, RPS15A, TJP1, COX7C, MBOAT2, ABCA4, SIRT2, RPS6, BAP1, CYP27B1, XRCC6, ZEB1, GCK, BMP6, NUCLEOLIN, UBE2I, PRKAG1, PFKFB2, NDUFV2, PAX6, MAF, MYB, RPL19, EPHX1, FGF9, GSTK1, PYCR1, ALDH9A1, PLIN3, FGFR1, MDH1, CYB5B, ATP5PB, SCD5, OSBPL9, CTH, HNRNPD, LPIN1, ALDOB, HNRNPH1, CD46, IL6, SPR, CEBPA, NDUFS6, TSFM, VDAC3, DCTN1, IL1B, UQCRFS1, MPI, COL7A1, METTL3, ALDH7A1, HNF4A, GGH, SEC13, ABCB6, ATP6V1A, RAN, NEU1, LDHA, SHH, TMEM165, DNAH8, DNMT1, IMPDH1, ACTN1, HSD17B7, MET, GNB2, TUBB4A, IL33, PCK1, IARS2, HNRNPDL, HDAC1, GANAB, PTF1A, ERLIN2, RARG, FASN, MICU1, STIM1, PRDX6, IL13, VAPA, TMEM33, SMARCA4, GM2A, UBA1, AUP1, RPL7A, COXFA4, KCNQ1, COA6, MCCC1, IGF2R, ENO1, DYRK1A, IL18, RNF2, TECR, CFL1, SLC25A5, PPARA, ATP5F1E, AGL, SEC61B, IGF2, PLCG2, UBXN1, MSTN, JAG1, WARS1, RIPK1, CASP10, SIK2, CDK1, EGLN1, RETN, DDX17, ATP5PO, FBXO11, IL4, IRS4, RAD51, HIF1A, LIN28B, SPTLC1, SMARCA2, SUCLA2, NCOA3, TUG1, MFGE8, COX6B1, ASNS, ATP1A1, PNPT1, HADH, ATG7, LRP6, B2M, SCD, HSF1, GRIN1, STAR, HMGCS1, ATAD3A, EPO, ALDH1B1, H3-3B, KRT14, CXCR3, PUF60, NDUFB10, SETD1B, ERBB2, INSIG1, ATP5F1B, CANX, CDK5, COX8A, ACSS2, LBR, GRIN2A, YWHAQ, PDE3B, RPN1, FBXO32, NME2, COX5B, GNB4, EZH2, SLC43A1, FTL, SUCLG1, PPIG, PRDX5, XRCC3, SELENOI, CCNE1, SLC2A5, BMP2, RAB5A, PIN1, GSK3A, ULK1, FOS, MECOM, NAMPT, SIRT3, FABP4, INHBA, NOS3, S100A9, KL, YAP1, GNB1, EHMT2, GNG5, NDUFA12, SCN5A, NME1, AARS2, MGAM, SI, STX3, EIF2AK3, PAX2, CSF2, CERK, SMAD2, HMOX1, SPARC, HEXA, CYP27A1, PIP4K2C, NAT10, PRDX2, APOE, HADHA, AMPD3, MOGS, BCAT1, PPA2, TPP1, MCL1, MPST, RAB7A, SLC2A4, MPC2, ACACA, NDUFS7, FGF21, NDUFB7, MBP, MT-CO1, EEF1G, TCIRG1, PLK1, CYB5R1, CBX5, GCG, ACADM, DRD3, DOT1L, NRAS, H6PD, MEF2C, CD274, SLC7A11, LIN28A, TOP1, HSD17B10, CDK4, GNAS, ODC1, ZMPSTE24, ASPA, TBX5, TIMP1, TNXB, BCKDHB, CALR, HIBCH, ALDOC, THPO, SIN3A, EIF2AK1, SIL1, CPT2, ADRB2, MDM2, COX16, DDR1, IKBKB, NDUFA11, TERT, FABP3, KRT8, SMAD4, TRPV4, STK11, KPNB1, FA2H, PIK3CG, CSF1R, SOCS1, COX6C, PRKACA, CLN6, PABPC4, PRMT5, H2BC21, CX3CR1, TRIB3, MTMR14, CPOX, GRB2, IRS2, GATA6, TWIST1, TRPM6, AGPS, NR4A2, CES2, KDM6A, ST3GAL5, NCOR1, TGFBI, PAICS, FLCN, TOP2A, OSBPL1A, PSEN2, MT-ND3, DECR1, DKC1, DNA2, STC1, VIM, NPAS2, LRPPRC, SPINK1, ARID1A, KAT2B, ACLY, MB, BUD23, AKR1C3, HADHB, CCT7, VPS35, PPIL2, FOXP1, SLC25A1, ATP5F1C, GPER1, STAT1, CXCL10, PDIA6, CAMK2G, PLA2G4A, YBX1, HSPB1, SLC16A1, GATA2, MGLL, RPA2, PBX1, SFTPC, PCK2, MVD, PDGFRB, DHX9, NDUFAF3, HSPA8, ATRX, IL17A, SLC25A10, PYURF, IGF1R, GOT2, AK2, KLF5, ACOT12, XBP1, PFKFB4, SPTAN1, LEP, DDOST, FGFR3, FEN1, PRL, SLC25A20, GLO1, BLM, HLA-G, PRKN, MAPK9, TFRC, SEC63, AZGP1, GOT1, ACTN3, PSMC6, NDUFA10, ALDH6A1, HFE, RIPK3, TLR3, SATB1, NDUFAB1, PCCB, IMMT, MITF, RPL5, PRKAB1, ATAD3B, HNRNPA2B1, RXRA, PRPSAP1, FABP5, CHD7, POLR3H, BMP7, FN1, IL5, H3-4, RPN2, CYC1, GPS2, STXBP1, PKLR, ATF4, TGFB2, ACO1, PRPS2, LACTB, LIPT1, ABCA1, HMGCL, TFEB, FOXP3, ALDH4A1, CAD, LIF, SCO2, HSP90AA1, TXNRD1, DEGS1, ETFB, RPL31, NR4A3, IL3, GNG12, HNRNPF, AGA, MIEF2, RAF1, PDX1, PSMC1, INSR, HKDC1, SLC38A2, PIK3R1, UQCRB, KAT2A, YARS2, AP1S1, BSG, PINK1, TH, SIRT4, MAEL, FDX2, RPL27, WWTR1, GPAM, DDX3X, REN, NR4A1, HK3, NSF, SLC25A21, FUS, G6PD, GYS1, SQSTM1, LGALS1, GARS1, TRAF6, TARDBP, CCL5, TF, PGM3, ALDH3A1, INS, MTO1, SCARB2, MCU, POU1F1, MTAP, ATP6AP2, OSBP, RPL15, SNRPN, CA4, STT3A, TNF, RBPJ, SLC1A2, NDUFB9, LAMP2, HSD17B13, G3BP1, PABPC1, ATP6V0A2, HMGCR, CD38, ETFDH, POLR2A, MACROH2A1, PSAT1, OGDH, PLD2, CDK8, TBL1XR1, TFG, PCCA, YWHAH, MYBBP1A, GNE, COQ4, ALDH1A1, AARS1, OXTR, SCP2, HDAC2, NAXE, SPI1, CAMKK2, CRY2, RPS27, CD14, AMT, PLP1, TRAP1, PPP2R1A, RPA1, NIPSNAP3B, NDUFS8, SPHK2, BRD4, H4C6, EIF2S1, GFPT1, ALDOA, BCL2, CUL3, FDPS, KRAS, BTK, LCN2, MARS1, REST, PLOD2, IVD, TXNIP, PCMT1, PTPN11, GCSH, SIRT6, TRIM71, PPARGC1B, COX7A2L, DAXX, CACNA1C, SUV39H1, CYBA, CDK2, OTC, CDC42, H3C1, DKK1, RORA, NOP56, GAPDH, SFXN1, BCR, SUB1, NOD2, IARS1, CTLA4, UCP2, PRDX4, ABCC8, PDIA3, EMD, PRKCZ, PPP1CB, PPA1, IDH1, FOXO1, BCKDHA, CTCF, DYNC1H1, PRDX3, CDKN1C, CEBPB, MYD88, SLC1A1, ALDH1A3, RPL6, SLC25A3, MT-ND5, PLIN2, KHDRBS1, STING1, ALB, AFP, YTHDF2, TXNRD2, RPS27A, SETX, IDH3B, C5AR1, CTPS1, ANXA6, SLC7A8, FGFR2, SLC2A3, HMGA1, IGF2BP2, MT-CYB, PNPLA2, PTGS1, SEC23B, AURKB, GCN1, MAGT1, GYS2, IRF1, VCP, NAGK, GBE1, ME2, PHGDH, MAN2B1, CHEK2, EIF4E, CYB5A, MMACHC, IRF4, GPX3, FABP1, CSF1, ECHS1, RPS14, SAMHD1, SLC5A5, AK3, AIFM1, HSPA5, LIPE, DNMT3B, SPHK1, OSM, ADSS2, CD47, NPM1, APC, HGF, OPA1, MMP2, ATP2A2, AXIN1, NSDHL, SNCA, RACK1, RDH12, ACO2, DNMT3L, TPO, LTF, ANGPT2, NAGS, AADAT, AK4, RPS26, NFE2L2, BDNF, AK9, PIK3CB, MLX, PLEC, SLC29A1, HNF1B, TST, ENPP2, ADAM10, TOMM40, CSNK2A1, KLF11, GCH1, ASCL1, TPT1, PDK3, PTDSS1, GAST, AMPD2, DHPS, PLAAT1, ESR1, GNPNAT1, DDB1, MDH2, MAT2A, BECN1, SNRNP200, VHL, TLR4, PTHLH, LAMP1, SELENBP1, PRKCD, FBP1, ATP1B1, NUP133, MEFV, HSD11B1, ALDH16A1, PDPK1, RPL18, GLS2, RING1, ACADL, GLUL, AKR1C2, TUFM, TGFBR1, PRKCSH, ACSL4, PHB1, SLC38A3, MRPL44, NSD2, PFKM, PMPCB, FTO, SIRT7, CMPK1, FOXO3, OGG1, SELL, PPP1CA, NCOA1, KAT5, CKMT1A, DUT, HSP90B1, ANGPTL3, CRAT, GUCY2C, SLC16A4, LDLR, AGO2, WNT5A, MAPK1, ADAR, MIMS2, SLC25A12, SDHB, KIF23, LDHB, VDR, TREX1, KYNU, ACSL5, AASS, DHRS2, SMCHD1, ITPR2, SLC25A11, EIF2AK4, CAVIN1, WRN, PEX10, MT3, YY1, HSPG2, LSS, GPX1, PDSS2, CLCN7, ABCG1, DPEP1, HACD3, PRMT1, AMH, HYOU1, FXN, PML, NT5E, SBDS, SNAI1, AK1, MYH7, PDHX, VDAC1, H3-3A, PGAM1, AR, TPI1, MTOR, GDNF, GLRX5, PANK2, PTGES2, GATA3, SMN1, TBL2, NOS2, GLS, SDHC, THRAP3, ATF6, APOA1, RPL8, TAF15, CGB5, DHX40, ALDH18A1, ITGB2, CDKN1A, CLPX, PARK7, OBSCN, PKP2, LGALS3, TGFB1, MAOA, MAPK14, CASP3, CCAR2, PRDX1, KDM5C, ESR2, PRPF31, PTEN, ELOVL2, MT-ND4, PDP1, IDO1, AUH, H3C12, MT-ATP8, KCNH2, JUN, VAPB, CDC73, NLRP3, GPC3, KPNA2, PLPP3, ACOX1, TKT, ACTG1, DHX15, FGFR4, TUBA1B, NOTCH2, PNKP, THOP1, SUCLG2, U2AF2, NIT2, XRN2, CCL2, SSBP1, APOBEC1, HNF1A, TXN, TUBB4B, SIRT1, COPA, TUBA1A, ETHE1, ERH, CUL4B, ACADS, MLXIPL, STRA6, KCNJ2, MUC1, HK2, EIF2AK2, YWHAZ, TRIB1, MYOD1, TRAF3, ABAT, CHKA, RPS20, RELA, M6PR, MT-ND4L, TGM2, ABHD5, NDUFS3, CD59, POMC, PRODH, HLTF, SOX9, ISCA2, EEF1A1, SMARCA5, MAGED2, MTCH2, EGF, HDAC3, FARSB, ATP5MF, ACIN1, PPARG, APPL1, IRAK1, ARX, BCAT2, DIO2, DSP, CLPP, PRKD1, MME, TM6SF2, SF3B1, METTL16, PSMA6, TALDO1, MBTPS1, NUP155, MBL2, ESRRG, PRKCA, CD8A, TBK1, CRP, SLC3A2, SPTBN1, HPRT1, MT-CO3, ASS1, UCP1, NF1, UPP1, UAP1, MEN1, RBM8A, ZFP57, ACSL1, ECI1, PTGS2, LAMTOR2, GLUD2, GLUD1, UQCRC2, ALPG, HSP90AB1, EIF4A3, NDUFA5, SIRT5, EGFR, DVL2, USP26, IGF2BP1, GFPT2, CSNK2B, GPT, NNMT, TLR2, SLC27A2, IL1R1, AGMAT, GLP1R, GRHPR, RBM39, FMR1, TBC1D24, CA9, KIT, TUBB3, NFU1, CAMK2B, PF4, ADPGK, EEF2, EPAS1, HK1, ONECUT1, ATP6V1E1, NR1H2, ATP6AP1, ABCB1, PCBP2, STXBP2, EPHX2, AGPAT2, CREBBP, SUMF2, TIMM8A, BCAP31, PDHA2, PGR, SMAD3, HDLBP, UBE2L3, FOXA1, PYCR2, HRAS, PSMA3, SFN, IL15, CYB5R3, MT-CO2, NFKBIA, H2AZ1, NDUFS4, RFC1, HELLS, ELANE, G6PC1, HSPA9, CXCL8, NFS1, LONP1, KEAP1, GATA1, PTX3, DGAT1, HNRNPM, NFKB1, KARS1, SOAT1, ABHD11, XPC, APEX1, ME1, HBEGF, SQOR, FLG, CAT, DDAH1, IDH3A, WT1, BICD2, NR5A1, HDAC4, MTHFD1, NPY, POLDIP2, HMGCS2, TTN, PPP1CC, SNX10, NDUFB8, IFIH1, PDHB, JAK3, GPX2, TK1, ELAVL1, CTBP1, GPX4, USP7, CHUK, POU5F1, P4HA1, OGT, SLC37A4, ATM, TNFRSF11B, TGFBR2, BAX, BOLA3, RUNX1, ENG, SELENOP, SOD3, IGFBP2, SARS1, CHI3L1, COA3, ESRRB, FDXR, PKM, NOTCH1, PCSK9, SAT1, NADK2, NDUFS1, NDUFA9, SH2B1, IDUA, SRC, HSPA1A, STAT5A, ABCC1, MMP9, IL6R, FUT4, CNP, GNAO1, LPL, FMOD, IMPDH2, GABRA1, LARS1, RUVBL1, SLC16A3, NDUFV1, RPLP0, RAC1, CAV1, CD36, NOTCH3, KDR, ADA, PSMC4, SETSIP, SYK, PGM1, PSEN1, ACADSB, CARM1, PCDH19, CYLD, ATP6V1B2, HSPA4, PLD1, GLDC, GRN, APLN, TTF2, RYR1, MYH9, CDH1, CDKN2B, GFAP, HLA-B, BIRC5, ATP5IF1, NDUFA2, CBS, SERPINE1, SLC7A5

Column: 13098_2024_1531_MOESM2_ESM.csv--x
Genes (119): DHCR24, EHHADH, HGF, NR1D2, AHR, KRT19, SPP1, PTEN, ANGPTL3, LPL, MGAM, BIRC3, ACTN1, CEL, GDF15, DYNC1H1, INHBA, ABAT, ALB, ATF3, OGT, ECHS1, MAOA, SAMHD1, BMP7, SLC7A8, IGFBP2, KCNJ8, FBP1, ALDH2, PC, SOX9, CHI3L1, FABP3, NT5E, HSPG2, RPLP0, MME, CLU, NAMPT, ANXA5, FGF9, CYB5A, SUCLG1, CSF1R, DDX17, JUN, NR4A3, CDKN1C, PLCG2, TPM1, C5AR1, CA2, TOP2A, EGR1, ACADSB, SELL, PLA2G4A, IL18, VEGFA, ASPA, PDK4, APOE, FMOD, ADAM10, EPHX2, ETFB, TNFRSF11B, CASP3, LTF, AGMAT, ANGPT2, KPNA2, S100A8, MTHFD2, MCM6, DPEP1, UCHL1, HDAC9, ALDOB, SLC27A2, PRKAR2B, PTGS2, EGF, GPX3, ALDH6A1, IGF1, TGFB2, AZGP1, CCL2, HBB, MAPT, MMP2, CD44, FN1, FOS, NR4A1, YWHAH, NR4A2, PCK1, ACO2, HIF1A, VWF, TST, DCXR, IL33, KDR, MECOM, LOX, JAG1, CTH, S100A9, GJA1, WT1, CYP27B1, NQO1, FABP1, DSP, ASS1

Column: 13098_2024_1531_MOESM4_ESM.csv--mRNA
Genes (5): IGF1, HGF, HSPG2, FGF9, FN1

Column: 13098_2024_1531_MOESM4_ESM.csv--TF
Genes (20): SPI1, AR, MYC, EP300, MAX, CEBPB, JUND, SMC3, STAT3, STAG1, ESR1, FOXA1, CTCF, ERG, RAD21, REST, NRF1, FOS, JUN, HOXB13

Column: 13098_2024_1531_MOESM5_ESM.csv--gene_symbol
Genes (692): APOM, CCN6, C3, NCKAP1L, GADD45G, A2M, KCNJ15, SLC7A7, CXCR2, B3GALT2, TNFAIP8, CLEC4E, CLEC7A, ANTXR1, DDX17, CASP3, FCER1G, SST, FOS, PER3, TSPYL5, NMU, CYBB, ASPN, PCOLCE2, GAS1, PTGS2, PRCP, CTH, RARRES2, RBP4, ACADSB, LYPD1, ABCC2, KLF7, SLC7A8, CCL21, COLEC12, ZNF804A, CHPT1, CDKN1C, AVPI1, INHBA, PCMTD2, ZDHHC6, GGT5, AFM, HAO2, HTRA1, HS3ST3A1, FCER1A, SOWAHC, MBNL1, FGF1, GPR183, KDR, CEL, CA2, IGF1, BTBD3, SLIT3, IGFBP2, TMSB10, CRYAA, TSLIG3A, FMOD, EXPH5, CX3CL1, SORD, CAND2, RPLP0, CYP4A11, SPRY4, DOCK9, SPTB, ID4, REG1A, GJA1, NPL, WFDC2, WT1, ARHGAP19, PAK1, LGALS9, H2BC21, OGT, AKR7A3, TPM1, MAPT, DHRS3, SLC12A2, MNDA, PDGFRA, CORO1C, PDLIM2, CLIP3, NAMPT, CKB, RIDA, CYB5A, CLU, SLC38A1, OLFML2A, GZMK, CLEC2D, HES1, RAB3B, TMEM204, TYRO3, ANXA1, RETREG1, ALDOB, ADAMTS5, MFAP4, CCL19, CCL11, ETFB, APOC1, AIF1, SETBP1, FOXD1, PECAM1, ARG2, FAH, ANGPTL3, SPON1, SLC6A6, KBTBD11, SOX4, BHLHE41, HSD17B14, PTH1R, XYLT1, AKR7A2, EVI2A, HEG1, PDE1A, GDF15, MTTP, PAMR1, LYVE1, VNN2, TSPAN2, CDH2, NR1D2, KRT19, EPB41L5, LPL, JUN, FPR2, TYRP1, SYT11, JUNB, TPPP3, GBA3, MAFB, ECHS1, FAM20B, ECM1, SELL, LY86, ZNF185, TSPYL4, GALC, TNFRSF11B, MGAM, ELOVL4, CD53, SLC7A9, ANXA9, RGS4, MEST, DHCR24, MYCT1, ITIH5, WSB1, PPBP, GUCY1A1, SBSPON, UMOD, FADS2, GLIPR1, FCGR3B, DEFB1, THBS2, PTEN, FBLN5, KLK1, COL4A1, CYP39A1, SIRPA, TSHZ2, H2BC5, ABCA8, LY96, MS4A6A, FLRT3, VCAN, PCK1, MME, ZBTB16, DGKH, KLF9, GIPC2, PRKAR2B, C7, GFRA1, RARRES1, CERS6, LTBP1, SKIL, ERVMER34-1, CDH11, FOXC1, SNTA1, ALPL, MALL, ENPP1, PALS1, C5AR1, KLK6, C1QB, BPHL, SMN1, PLN, PDLIM1, PXDN, LPAR1, ECM2, CRABP1, IGSF6, BMP5, ACTN1, FZD2, P2RY14, SALL1, DIO1, RGS5, MYOZ1, TIPARP, IRF8, GLYAT, FN1, DPEP1, LTB, CR1, ETNK2, PIPOX, CCNA2, OLFML2B, MXRA8, PDE5A, IFI16, SREK1, MYOF, CYP27B1, EDNRB, FGF9, SFRP1, MGAT5, SMC5, ALDH6A1, CD1C, VCAM1, DDN, SPP1, JCHAIN, KIRREL1, SVEP1, CYP4F3, HAVCR1, BLNK, PPP1R3C, FLNB, ARL4C, LAMA2, SLC26A4, PRKX, BST1, PTN, PLBD1, NR4A3, C3AR1, CD48, JAG1, TPM4, TNNI1, PCYOX1, COL6A3, BHMT2, EPB41L2, NKTR, IFNAR2, KPNA2, HEBP1, CSF1R, BLVRB, TCEAL2, HPS5, KNG1, PLPP3, SEMA5A, CLDN1, SEL1L3, BMAL1, PLA2G4A, CD2, GSTA3, RNASE6, FBP1, NPHS1, DPP6, FMO3, HTR2B, MMP7, APOD, SERPINA3, PEAK1, S100A12, ZNF124, HDAC9, CD27, HSD17B2, UCHL1, KCNJ8, AQP9, FABP1, USP2, ADH1C, TES, CTSC, PLAAT2, PIEZO2, SOX9, HGF, NR4A2, DSP, RAMP3, SUCO, DKK3, TM6SF1, MCM6, EHHADH, EEF1AKMT3, ATF3, HSD11B2, MMP2, PVALB, MMP28, ADH6, FOLR2, BCAM, ANK2, CD93, NTNG1, MECOM, FUT6, ASPA, ACOT13, PPIC, NR4A1, HBB, MAN2B2, NFASC, SACS, MSN, USH1C, BICC1, CFB, CD44, LAMC1, GK, ARPC1B, RIPOR1, KYAT1, S100A2, HGD, S100A8, SEMA3G, NAP1L2, CPVL, GMDS, CPA3, SERPINE2, AZGP1, LAMA4, CTSK, CCL2, CDC42EP3, BHMT, HPGD, LAMC2, CFH, EGF, ASS1, FBXO21, IGFBP3, TOP2A, PRSS23, MTHFD2, PAPPA2, MACROD1, SLC6A13, RGN, HSPB8, FRAT1, USP46, SLC2A2, ITGA8, CD248, ALDH2, PLG, FPR3, CP, HSPG2, TCF21, GALNT1, TST, FRY, MYL9, NEFL, A1CF, PLAT, TIA1, FBN1, MRPL16, COL15A1, PLCE1, GPX3, RASL11B, ITGB5, ADAM15, ANGPT2, APOH, PCDHGA10, PC, ADAMTS1, DACH1, CD163, PNISR, CRYL1, ABI3BP, TNC, CHI3L1, CELF2, MYH10, IL33R, CETP, CNTN1, CYP2B6, IL18, EPHX2, KCTD12, CD3D, S100A9, DUSP1, COL8A1, ASMTL, CXCR1, EGR1, POSTN, ENPEP, TGFB2, NLK, PROM1, ABAT, MCAM, RAPGEF5, CBFB, CDH10, ACOX2, SIK1, MT1H, MAGI2, LAPTM5, ACSM5, ECH1, TNFRSF12A, CD52, CD24, ABLIM1, KLK7, NFIL3, DHTKD1, FPR1, TGFBR3, DCXR, EMP1, MRC1, TLR7, IL33, MACF1, CPE, GPR65, GADD45B, ALB, NPHS2, GABRP, MARCKS, ADAMTSL3, NRIP2, GTF2A2, CDKN1B, TCF4, PI3, CCDC91, GOLGA8A, UPB1, PLTP, PRELP, CCND2, CYP1B1, DOCK10, ESM1, H1-4, CLK1, MAOA, ABCC9, NQO1, MOXD1, AGMAT, PEPD, IGFBP6, PBLD, ANXA5, COL10A1, IL7R, SFRP4, SUCLG1, CAPZA1, ID1, AHR, ARGLU1, ISLR, EDNRA, TAGLN, LTF, EMCN, LRRC2, PLXDC2, RHCG, RGS2, FMO4, DACT1, MAN2A2, GAS6, COL1A2, RNF220, C1orf115, CLEC10A, CLIC5, SERPINF1, LIMA1, FAM174B, SYNPO, NDN, HIF1A, GPR52, C1QA, SULT1A1, FOSB, XPNPEP2, HPD, F5, MPZL2, MXRA5, ADGRG1, PDK4, IL32, CXCL6, GHR, ACTA2, GSTA1, CORO2B, PTGDS, CDH13, GBP2, COL1A1, TM4SF5, IL10RA, S100A4, YWHAH, GPR27, C11orf71, SLC13A3, PHYHIP, G6PC1, BTG2, NID2, FABP3, BMP7, EDN1, LUM, SPARCL1, ALS2CL, PNMA1, COL14A1, FMO1, NQO2, G0S2, NES, DDC, TCIM, LAMB1, TREM1, PLVAP, SPOCK1, ADI1, THSD7A, VSIG4, VWF, SLC12A3, FGF7, NECTIN2, LOX, PCDH17, APOLD1, NT5E, EMP3, ADAM12, RASSF9, TACC2, CA10, EHD3, ADAM10, NDNF, MS4A4A, GPR18, HPGDS, ANKRD10, CTNNBIP1, TNS2, JHY, PCBD1, CITED2, SPOCK2, TNFRSF21, MMP14, MXD1, RRAGD, HSPA1L, RAB32, MYO5C, LPAR6, ADH1B, F2RL2, HLA-DMB, H1-2, F3, ZFP36, QDPR, CRIP1, HRG, TUBB2B, PMP22, SAMHD1, FRZB, TNNC1, CALB1, PRODH2, FILIP1L, LRP2BP, ENAH, KHK, EXT1, CLDN8, APOE, VEGFA, PLCG2, RRAS, ANXA3, OSBPL3, MSR1, MAP3K1, CDH6, DYNC1H1, ATP13A3, OSMR, FXYD1, VEGFC, SPATS2, C1orf21, SLC27A2, PTPRO, ACO2, PLK2, SERINC5, BIRC3, IFI44, DAO, TNNT2, SYTL2
